Paper: PMC10683234
Gene lists read by software from the paper's tables and supplementary files (Rummagene). Names were converted to human gene symbols, whatever the organism studied; row order is not kept.

Column: 12885_2023_Article_11183.nxml--Gene
Caption: SYBR green amplification was employed to measure the levels of the proapoptotic genes P57, P**2**  List of specific primers used in this researchNOX4P57SurvivinBCL2PrkcaMDM4FADDGAPDHE2F1
Genes (6): BCL2, E2F1, FADD, GAPDH, MDM4, NOX4
